Paper: PMC5871870
Gene lists read by software from the paper's tables and supplementary files (Rummagene). Names were converted to human gene symbols, whatever the organism studied; row order is not kept.

Column: v1.xml-Table_3-miRNA_target_gene
Genes (14): ZFP36L1, LHFPL2, LYST, INMT, IVNS1ABP, SLC36A1, ADAMTS5, CCDC28A, ADCY3, FRY, ZMPSTE24, RETREG3, TEX261, TCFL5

Column: v1.xml-Table_4-Gene
Genes (18): ADAMTS5, LHFPL2, IVNS1ABP, ZMPSTE24, RETREG3, TCFL5, FRY, CDH10, INMT, SMYD4, ADCY3, CCDC28A, TACC2, LYST, MAL2, TPPP, SLC36A1, TEX261
